Paper: PMC6156156
Source: Rummagene, which extracts columns of genes from supplementary tables. Genes are given as human symbols even where the study used another organism, and not in the table's order.

Column: Table_8.XLSX-PS_US-Gene_Symbol
Caption: Supplementary Table **S8**  Click here for additional data file
Genes (10): DCTN3, MCM3, EDNRB, PPARD, NPFFR1, MCM6, MCM5, PLK4, MED1, CEP57

Column: Table_8.XLSX-PS-Gene_Symbol
Caption: Supplementary Table **S8**  Click here for additional data file
Genes (25): MCM6, MED1, NGF, PAK2, MTNR1A, CEP57, AKT1, ADIPOQ, DRD2, KITLG, EPRS1, MCM5, MCM3, EDNRB, DCTN3, PLK4, YARS1, PENK, NRP1, TYMS, PPARD, STAT3, CDC20, NPFFR1, CBY1

Column: Table_8.XLSX-PSS-Gene_Symbol
Caption: Supplementary Table **S8**  Click here for additional data file
Genes (19): PAK2, MCM3, DCTN3, KITLG, PENK, PLK4, NRP1, AKT1, ATP6V1E1, MCM5, ATP6V1D, MTNR1A, CEP57, MCM6, CBY1, NPFFR1, STAT3, EDNRA, EDNRB

Column: Table_8.XLSX-DNDS4X-Gene_Symbol
Caption: Supplementary Table **S8**  Click here for additional data file
Genes (51): EPAS1, SPC25, H3-3B, PTTG1, RBX1, POLR1C, VPS37B, WNT8B, RPL15, GRM3, CNR2, KNTC1, RPS29, RBPJ, MVB12B, SENP5, C7, MAML2, ATP5MC1, HNRNPA2B1, MED16, RARB, SOST, UBE2D1, SF3B3, PPARG, ATP6V1G1, POU2F1, NFIB, EEF1A1, NR0B1, BMF, ATP6V1G3, CCR2, EIF3D, NCBP1, EBF1, NDC80, DYNC1H1, SUMO1, DMAC2L, ZFAND4, BID, SF3A3, PIP5K1A, DYNLT1, ADRA2A, CHRM4, C6, WNT11, PTGER3

Column: Table_8.XLSX-US-Gene_Symbol
Caption: Supplementary Table **S8**  Click here for additional data file
Genes (331): AP1G1, GABRR1, TAB3, RASGRP1, BMP7, GMNN, FBLN1, NUP37, GATB, NPFFR1, APOB, CLDN12, TBK1, THOC1, ME1, F2, SDAD1, TACR3, DUSP10, AGTR2, KCNS1, SUPT7L, DYNC1H1, MND1, AURKA, NUDC, CNOT4, NPY4R, GPR65, DHTKD1, CASP7, MAPRE1, GPRC6A, CASP6, CDH6, USP13, HPSE, AGT, NDUFS1, PDS5B, PRKCI, ACTR8, SLC7A9, NMBR, MMP13, IGFALS, PIGK, ERCC4, FSHR, LHCGR, SDC4, GALNT1, CCT4, SPC25, NUP85, CHRM5, CHRM2, APBB1IP, CHAF1A, TUBB1, QRSL1, OPTN, NSL1, BMPR2, CHRM3, TRADD, PPP1R3C, PIGT, PLIN2, PCK1, CPSF2, SDC1, RPL15, XPC, LPAR3, BIRC2, STARD5, CCNE1, GCLM, PROS1, ITGB3, ATP6V0B, CARD11, RARS1, AKT1, MTNR1B, MMAA, NDST1, MED1, VIM, WEE1, NUP43, PLAT, PDGFC, COPB2, GNL2, NPAS2, NDUFB5, ORC3, COL10A1, FOXM1, SSU72, POLE2, CDH12, MMP7, ITGAV, COPB1, CEP41, MMUT, DBT, UTS2B, PSMA3, PTPN6, CHUK, SCMH1, ADAM10, P2RY1, RORA, PSMF1, EPM2A, MED13, NUP35, PIK3CB, PPP1R12A, VPS18, RASGRP3, SMC3, MCM5, NCK2, NEK9, HNRNPA2B1, CHRM4, ATP6V0A2, ATP6AP2, BRCA2, STAR, MCM6, TGFB3, NUP133, MDM2, CEP63, ADORA1, PHC1, TLR3, TSHR, SLC3A1, ORC2, CHAF1B, TBL3, ATP6V1G3, KCNA10, SF3B3, POMP, PTPN1, DDOST, SF3B1, EDNRA, EDNRB, KRR1, NPY2R, SMARCE1, SLC16A3, ADRA1A, DDX42, SSTR3, PLRG1, C1GALT1, LINGO1, CETP, CDH9, KITLG, GAL, DRD3, NDC80, VPS39, GXYLT1, CTSV, KCNG1, CEP57, PPP1CB, DLAT, IRAK2, BMP10, PMPCA, TLR7, RRM2, DLL1, HTR2B, COL6A3, ANAPC2, IFNG, KCNS3, HELLS, EPRS1, UTP18, VTA1, MAPK12, ATP6V1E1, ESR1, THBS1, RBBP6, IGF1, CDC7, ADRA2C, RPA1, SMURF1, GORASP1, GCLC, NGF, GABRR2, C8A, TRMT61A, TIMM21, MED14, ACTR5, MPHOSPH10, BRIP1, ANKRD1, SPARC, SERPINC1, NPY1R, PLK4, PSMB1, VTN, TOP2B, PPARD, IARS1, PRKAA1, DKC1, SSR1, LARS1, UTP15, WDR3, GYS2, NEK2, NMUR1, AVPR2, SKP2, LIG4, OMG, SMAD9, PRKAB1, NUP50, DRD5, ORC5, CDH7, SUCLG2, NOC4L, FSHB, KCNMB1, GNAT3, HDAC8, CDC27, PMCH, ZP4, BMS1, TOP3A, PRKG2, PLK1, EXOC2, NR3C2, TAF1A, RANGAP1, ACE2, LRP8, RARS2, TSC2, DLD, SLC16A1, DCTN3, MARS2, MME, CRHR1, VPS4B, TAF1B, EXOC3, CDH2, CWC22, RFC3, EFTUD2, F2RL1, VEGFC, PHLPP1, TANK, SOS2, MAPKAP1, UTP20, BDKRB2, AP1M1, PHF5A, ESR2, HRH3, F2RL2, NDEL1, CLTA, CCR6, NR4A3, TEC, PHLPP2, SPDL1, ZP2, FBLN5, MCM3, VIPR2, FGB, SRP68, MYL1, SUCLA2, TRMT6, MAP3K3, C5, KCNF1, ACE, TRAF6, OPN4, HTR1F, KERA, XRCC5, C1GALT1C1, PRPF8, GALNT3, MFAP3, OGDHL, THOC2, HTR5A, SOCS1, VPS8, CCAR1, SUCLG1, CIAO3, B3GNT2

Column: Table_5.XLSX-SIFT_genes_sites-Gene_Symbol
Caption: Supplementary Tables S4, **S5**  Click here for additional data file
Genes (101): ANXA11, NDUFS1, SLC2A13, NAGA, MCM3, FBXO15, BLTP3A, SLC6A20, FANCC, NUS1, ACE, DAGLA, SCG5, FABP5, DCAKD, THBS1, SLC17A9, SCML4, USP53, FMR1, OAT, CAV3, SLC29A1, TMEM255B, FHOD3, DPP10, CALHM1, USP3, MED1, POR, KLHL33, EPHA6, DPP6, GPALPP1, TBC1D2, ACO1, FGB, G6PC2, HSP90B1, EXO1, SYT16, SLC20A1, ERGIC2, STRBP, METTL5, FEM1B, ARHGEF7, DPYD, FLT4, WIPI1, KITLG, USP37, EPHA1, TOP2B, SYBU, FAT2, CRPPA, TRMT2B, CCNL2, INO80, COL6A2, MYD88, CAMKK2, ENPP7, EMP1, PSMD1, PLAT, SLC25A21, EHD3, NLRC3, PRKDC, DNAH3, TRAPPC11, TINAG, NLK, PRLR, SAMD7, DMGDH, TIMP3, DLL1, AP3M2, SLC15A4, RUNDC1, TGFBR3, SPI1, CLSTN2, ALS2, BRCA2, NELL2, FERMT1, SNX16, C8A, DPP4, HERPUD1, PXYLP1, RNF185, APCDD1, GLI3, GGT7, A1CF, UPB1

Column: Table_3.XLSX-parameters_for_possel-Gene_symbol
Caption: Supplementary Table **S3**  Click here for additional data file
Genes (306): CNKSR2, RNF220, CYP39A1, SLC38A4, TCAIM, SLC39A9, TOP2B, CIB1, ANO6, CTNNA1, PLPP3, CARD11, UBA6, PTPRO, KCNS1, DCAKD, STAR, FBXO7, ADIPOR1, PRDM4, PROS1, RASSF7, SYT6, MBOAT2, PHTF1, MCM3, KLHL7, SLC7A9, CYTH4, PLEKHA8, DLAT, EXO1, RPP30, MYOZ2, CDC20, CCN1, ALDOB, AKT1, NSUN2, LARGE2, TUBGCP5, PTPN5, COPG1, SLC30A7, MIER1, FERMT1, RGL1, ERLIN2, ASCC2, RNPEP, NRP1, FNTA, ASTN1, MOSPD2, DCTN3, PKNOX1, PDPK1, TMEM129, CBY1, HTATSF1, CEP57, FAM76B, UPB1, ARHGEF5, STK32C, CALHM1, RLBP1, SLC25A33, KITLG, CRELD2, KIAA1191, XPO4, ITK, PLAT, CYP27A1, MYL9, CNGA1, KLHL4, RELCH, ATP10B, ZNF598, METTL21A, ANO3, PHF3, BRPF3, SSH2, DKK2, BDH1, USP13, IFT56, SCML4, SCFD1, ANGPTL7, GNL2, CUL2, PDGFB, NT5C3B, RPF1, GATA6, SCN4B, APCDD1, PDSS2, ST8SIA4, PLK4, PDIA5, CDYL2, BBS5, SDC4, ALS2, MBOAT1, NNT, SLC4A3, SCG5, RASGRP3, SGPL1, LAMA4, YBX1, PCYT1A, XYLT2, UXS1, NDUFS1, KCNJ1, TRIT1, CMTR1, GTF2A1, SNRNP35, DDX47, IPO11, PARD6A, YARS1, GGT7, EPHA6, DNAH3, BACE1, METTL14, QRICH1, SYT16, LMNB1, P2RX5, TMEM164, ACO1, JADE3, G6PC2, SEC23IP, NCAM1, EPHA7, BCL2L1, FKBP15, NPFFR1, DOCK3, VCAN, SPATA20, CABIN1, CDHR1, TOLLIP, SLC20A1, SLC6A5, PLXNA1, TVP23B, NAGA, BLTP3A, UBE3C, SERINC5, SLC15A4, TINAG, CEP89, RECQL5, MCFD2, PAK2, PENK, CSF1R, ICA1, C8A, HOOK1, FLT4, CRPPA, PDE3A, AP3M1, RSPH9, MCM5, RBM22, SHOC2, VPS8, MAB21L3, PRLR, PPARD, USP53, SPI1, TGFBR3, MAPKAPK3, PXDN, TP73, NSD2, CCNL2, GFM2, PRIM2, GRIN3A, WDR3, EIF4A2, NAA30, STAT3, DMRT2, PHTF2, FHOD3, MREG, SLTM, ZNF236, POLR3E, ZSWIM5, INO80, KPNA3, FBXO15, SYN2, RGS9BP, CD151, NKX2-5, MTIF3, FANCC, ENPP7, METTL4, THBS1, GBF1, SLC25A21, PLA2G7, CRTC1, RAB5C, GPX3, COL5A1, CCDC93, ACE, CTPS2, MYO1C, SNX4, NT5C1A, FBLN1, PCDH18, NTS, LRRK1, TTLL12, DESI1, LGMN, PSMD1, TAPT1, KCNJ11, TUBE1, ST18, MRPS25, PTPRB, HERPUD1, DPP10, MATK, TTC7A, BRSK2, OLFML1, TMEM245, GSTA3, TK1, DNASE1L3, BRD3, FLT1, PRICKLE2, DMGDH, RAD1, POFUT2, COL6A1, MCM6, PCDH17, MIB2, VEPH1, TYMS, PLPPR5, TMOD2, STRADA, LARP4B, EFCAB7, FAT2, HBS1L, SLC29A1, POR, CRBN, CCSER1, HPRT1, DHX38, BANP, METTL5, TBCE, STK38, MIEF1, ATP6V1E1, GRIN3B, TMEM209, DDX55, EPHB2, TBC1D2, NELL2, BRCA2, DPYD, RGS7BP, SNTG1, MMD2, WSCD1, CLCN6, SAMD7, HS3ST4, CNOT10, EPRS1

Column: Table_3.XLSX-eggnog_possel_sites-Gene_Symbol
Caption: Supplementary Table **S3**  Click here for additional data file
Genes (389): BANP, ANGPTL7, AP3M1, SLC25A33, DHX8, MBOAT1, PDCD6IP, TNFSF15, USP53, GDPD5, PDIA5, FABP7, MIB2, PCSK6, EPRS1, IPO11, TMOD2, PAK2, ZNF598, KCNJ11, KCNJ1, ARFGEF1, LGMN, PHF3, TJP1, MYO1C, TUBGCP5, CCNL2, EFCAB7, CRTC1, NAGA, RSPH9, ANXA11, INTS15, MMD2, NELL2, PLK4, VEPH1, OLFML1, CYP27A1, IFT56, MAPKAPK3, ST8SIA4, DNAH3, SLC38A4, PLPP3, SLC19A1, PRPF19, GTF2A1, GFM2, DMRT2, CTNNA1, HS3ST4, TOX3, TYMS, MCM3, CRELD2, RBP1, SLCO5A1, XPO4, LMNB1, DAGLA, CARD11, TIMP3, MOSPD2, NAA25, CD82, ANO3, UPB1, DIP2B, ASPSCR1, NOC3L, DPY19L4, PCYT1A, SHOC2, PHTF2, DHX30, PLAT, NSD2, COL14A1, ACO1, PCDH18, FKBP15, HPS3, DKK2, INO80, DDX31, CCN1, ALS2, RGS9BP, SLC20A1, SAMD7, CDHR1, C8A, YARS1, TTC7A, FBLN1, SLC29A1, NT5C1A, BRCA2, SLC6A20, RELCH, MIEF1, TNFRSF11B, MRPS25, HIBCH, SCFD1, GFPT2, METTL5, CNGA1, UBE3C, DDX47, SLC25A21, NSUN2, SGPL1, PLEKHA8, MBOAT2, MREG, POFUT2, BACE1, CCDC93, JADE3, ABCB6, ST18, SYT16, HBS1L, METTL21A, GAA, IGF2, ARHGEF7, CEP89, PLPPR5, STAR, MCM5, CDYL2, STAT3, ENPP7, PKNOX1, TBCE, EPHA6, CABIN1, G6PC2, SSH2, TMEM245, NPFFR1, DPP10, MAB21L3, PTPN5, FLT4, TOLLIP, SCG5, AKT1, MTNR1A, TINAG, CDC20, CUL2, RPP30, QRICH1, KPNA3, TGFBR3, FERMT1, ABTB3, FAM76B, ZNF512B, LARGE2, BLTP3A, CTSC, SYT6, CNKSR2, COL4A1, CAMKK2, APCDD1, SLC7A9, PRICKLE2, UBA6, LRRK1, WSCD1, MTIF3, CRBN, TRAPPC11, GRIN3B, NDUFV1, PLA2G7, TRMT2B, TRIT1, STK32C, PPARD, VPS8, PSMD1, KITLG, KIAA1191, GPX3, EPHB2, BCL2L1, EFL1, COL5A1, ADI1, GGT7, SEC23IP, BRSK2, TK1, FANCC, ALDOB, ZRANB1, EI24, KLHL7, EXO1, TP73, DCTN3, PROS1, NCAM1, NAA30, SCN4B, SNTG1, PHRF1, FAT2, TMEM164, ANO6, RASGRP3, SLC6A5, RECQL5, NTS, NT5C3B, GLI3, PXDN, SMAD2, WASHC5, EPHA7, ZNF609, TMEM129, LARP4B, UTP23, CLSTN2, TMEM65, SLC30A7, ERLIN2, RAB5C, PHTF1, PDE3A, BBS5, TAPT1, ANGPT1, GNL2, GSTA4, POLR3E, UPF2, SLC4A3, SEC11A, CEP57, VCAN, P2RX5, HOOK1, FBXO7, CYP39A1, SPTSSB, ATP10B, NDUFS1, FBXO15, MCM6, CMTR1, SCML4, DPP7, PRLR, RGL1, METTL14, ASCC2, CRPPA, MATK, RLBP1, MYOZ2, MCFD2, DCAKD, MYL9, CSMD3, CCN2, AP3M2, DESI1, SERINC5, CALHM1, KLHL4, ACE, HOXB8, XYLT2, USP37, NLRC3, ITK, METTL4, DMGDH, DNASE1L3, THBS1, WNT2, ATAD2B, NRP1, PTPRU, COPG1, SYBU, GATA6, RAD1, NNT, CDH18, FHOD3, DHX38, ZFP64, TTLL12, CLDN23, PARD6A, FLT1, USP13, GRIN3A, KCNS1, PRIM2, TMEM209, COL6A1, SNX4, TMEM255B, CLCN6, MYH9, HSP90B1, TRIO, SDC4, BDH1, PDSS2, DLAT, SLC15A4, HPRT1, MOGAT2, NKX2-5, DPP4, RNF220, SLC39A9, SPI1, EIF4A2, TOP2B, PDPK1, PRDM4, CBY1, PRKDC, PDGFB, LYST, DPYD, ASTN1, CSF1R, SOSTDC1, TRIP13, MIER1, UGDH, KDM5B, TBC1D2, GPALPP1, RBM22, GBF1, SREBF2, DDX55, SLTM, FNTA, CRAT, SNX16, STRADA, PTN, PCDH17, TCAIM, SLC17A6, DOCK3, HERPUD1, BRD3, CTPS2, MLH1, CNOT10, ICA1, LAMA4, CYTH4, TVP23B, PENK, ADIPOR1, PLXNA1, UXS1, POR, ZNF236, PTPRO, XPO6, SPATA20, WDR3, STK38, RASSF5, DNAAF11, ATP6V1E1, RGS7BP, CD151, DPP6

Column: Table_2.XLSX-gene_with_pair-wisedNdS_above_1-Unnamed_2
Caption: Supplementary Table **S2**  Click here for additional data file
Genes (26): ITK, GLOD5, HOXA4, SLC25A6, RPL7A, MTURN, RFESD, NREP, RMND5A, HAUS1, SMIM20, SCRG1, GUCA2B, TAFA5, HBG2, PTTG1, SAMD13, BEND5, FETUB, SMIM8, LGALS2, ACTA1, MBL2, CFAP418, SMIM3, THRSP

Column: Table_6.XLSX-Genes_with_MSA-Gene_Symbol
Caption: Supplementary Table **S6**  Click here for additional data file
Genes (86): FBXO15, ANXA11, NELL2, MYD88, SLC20A1, INO80, SYT16, SLC29A1, DPYD, FHOD3, CALHM1, KLHL33, DPP6, FGB, CLSTN2, G6PC2, METTL5, SYBU, SCG5, BRCA2, ALS2, APCDD1, ENPP7, DMGDH, GLI3, NDUFS1, TGFBR3, KITLG, SLC25A21, FERMT1, PRKDC, HSP90B1, SNX16, FLT4, EPHA6, NLRC3, ACE, DAGLA, ACO1, SAMD7, TBC1D2, AP3M2, DPP10, TRAPPC11, FAT2, EXO1, EPHA1, CAMKK2, HERPUD1, SLC6A20, CCNL2, PLAT, TOP2B, SPI1, TIMP3, SLC15A4, ERGIC2, GPALPP1, DPP4, TMEM255B, SCML4, C8A, BLTP3A, TRMT2B, TINAG, DHX8, USP37, NAGA, PSMD1, DNAH3, POR, USP53, A1CF, FANCC, GGT7, PRLR, ARHGEF7, MED1, THBS1, CRPPA, MCM3, RUNDC1, FEM1B, UPB1, EMP1, DCAKD
